Gene lists read by software from the paper's tables and supplementary files (Rummagene). Names were converted to human gene symbols, whatever the organism studied; row order is not kept.

Genes (382): GBP1, COL6A2, IWS1, TNS2, NAPEPLD, USP32, PRR3, ELAVL1, ADAP2, ASXL2, PF4V1, TRMT5, ZNF641, KLHL26, NSF, FRMD8, SCARF2, PMS2, CEP170B, EED, DHX57, SH3GLB2, SELENOW, ZNF431, HOXA7, RPGR, GSTM4, KRABD4, KLF4, RPLP2, REC8, PRDM10, VCF1, ANP32A, VPS37A, OR2A4, TP53RK, CCDC12, LGALSL, ZMYM6, RTN4R, SRSF8, SMAP1, PLCG1, TSPOAP1, CUL9, VPS13D, BRAT1, CAMK1, C11orf86, CYRIB, RBM39, MFSD1, HTRA3, YME1L1, NDUFA11, URI1, NGDN, AAMP, UBE4B, ZMYND8, MICAL3, MKLN1, SPRED2, FOXK2, PSMC1, AASDH, CGGBP1, PEG10, PHETA1, CBX6, SGMS1, CCDC7, MYBL1, GPR87, ANKRD28, HOXD1, PRELID3A, FCHSD2, CTNNAL1, GANAB, RARB, CD40, NFKBIE, EIF3G, MAP2K3, CEACAM19, ARL14EPL, PHTF2, CHTOP, FGF11, IPO13, GUCY1A1, ZMYND19, CTDSP1, NXF1, TSPAN11, FAM50A, CRY1, ZNF34, TWSG1, RARA, DCPS, FZD8, ECD, CYSTM1, CFAP90, DCLK2, RPS6KC1, DOCK6, C1orf74, HOXD3, OPN3, DVL2, SLC36A1, SLC25A4, APAF1, MED18, GOLGA4, PALLD, AASS, GRAMD1B, AGTPBP1, GATC, TBC1D13, TMEM97, ZNF688, KPTN, ATF7, APOOL, CEP97, PRKAA1, ASPHD1, BRD10, HYDIN, RFK, IGFBP6, CHERP, TMCO4, SPRY3, MAGEH1, RHEX, E2F3, LRRC8D, H3-3B, HBS1L, SEMA3C, IFT80, MGME1, YY2, GOLT1A, BTF3L4, PLA2R1, WTIP, ARRDC2, SLC25A16, DCAF17, CISD3, SRRM2, ATP6V0A1, SDHC, ZCWPW2, EIF3H, SMAD7, HACD4, DNAJC16, ATRX, SCYL2, HNF4A, CBLN3, UQCC6, LDHAL6B, CHST15, TXNDC11, METTL2A, FBXO36, BMP4, SYNGR2, TCF7L2, NOL3, GOLGA5, INTS4, CFAP97, THOC6, FAM174C, SLC25A15, PPIC, CEP164, ASAP1, CCAR1, OXCT2, MRPS35, TXN2, SPATA6L, TTC9, CLMN, PRKCQ, ALOXE3, SAYSD1, SUPV3L1, CLP1, TMEM198, CNPPD1, ZNF324B, COX7B, ZNF354B, CUL5, WHR1, SUN1, PIN1, LRRC49, DDX51, HMG20A, ADGRL2, PRR14L, PKP2, TMEM120B, F8, IRAK4, RAD51C, TRAM1, ASH1L, SGTB, TRAPPC2L, PPP3CA, BCL7A, E2F5, DDX23, FRYL, TSC22D2, DOK5, ARGLU1, SLC25A12, TMEM201, LRRC58, COX6B1, PPP1R18, ICAM2, ZNF273, PRKRA, CIAO1, NSMCE3, PKIG, HSPA13, MAD2L2, KRT34, PXDC1, CLDN16, TRPV3, HEBP1, SLC38A9, FGFRL1, WDR27, ANKZF1, C1QL1, TRPS1, GGA3, ZNF326, PRMT7, RAB11A, PDXDC1, SNAP23, CFAP44, UBR7, CACNB1, IPCEF1, C1QL3, SNURF, CSNK1A1, IMPDH2, AKR7A3, MARCHF4, LPIN2, ARL3, DNAI4, DBNDD2, NME5, EFCAB14, SPNS1, DMAC2, ZDHHC8, BMI1, POLR2D, BCL2A1, PPARA, COQ2, MFN2, COPE, ABCD3, MBD3, DNAJC6, RABGAP1, TFCP2, ARIH2, RAB35, UBALD2, RANBP2, AMACR, LRP3, IRF8, CCNC, TBCCD1, SMN1, RBM28, NAPA, IRAK3, SMIM15, TTC32, DCAKD, MAPRE1, CLCN5, PALM3, ANKRD13A, ING2, SDHD, DERA, EIF2AK2, PTRH2, NOL8, KIN, TCF12, TRPM4, XPO7, LIN7B, NFYB, AGPAT2, LMF2, NEK11, TESK2, ZCCHC7, AJM1, PRPF40A, IFNA13, TPM2, SMARCA1, PEX14, HRAS, LACTB, TATDN1, ZFP91, DRAXIN, SH2D3A, SSR4, CAPRIN1, UBE2D4, POU3F3, PRUNE1, CAPN3, COL4A5, WDR82, AADAT, GUCY1A2, PRPF3, ILKAP, SENP5, RPL38, ME2, MLST8, SLC35B3, PWWP2B, EPHA4, LONRF3, VTI1B, CDC16, CCDC6, GPN1, CIAPIN1, DLL3, MED9, NME6, ACBD3, OXA1L, USP25, SEMA6D, BCL7C, NANOG, PCDHGA7, SELENOO, CD81, SH2D2A, JMJD8, FAAP100
Column: 41467_2017_937_MOESM4_ESM.xls-Table_3-Unnamed_1
Caption: cisplatin alone and were not shared among the three comparisons (Fig. 2b; Supplementary Data **3**)  Supplementary Data 3

Genes (113): CYP1B1, NOTCH3, GPRIN3, PILRA, TM4SF4, CXCL1, NAMPT, MCHR1, CCL2, PTPRN, NR4A3, CYP27B1, CXCR4, GBP2, TYMP, CXCL2, CA2, JCHAIN, IGFBP1, CXCL6, IGFN1, CYP24A1, EFCAB12, RHOV, OVGP1, CXCL3, ANXA10, FOXQ1, SST, CXCL8, CACNA1H, CHI3L2, NR4A1, CFB, LMO1, CP, PPM1L, SLC5A9, CSGALNACT1, SERPINB3, RASL11A, SLC7A2, BMP2, PGCKA1, FCAMR, LCN2, RASD1, PLPP3, AKR1C1, AKR1C2, AQP9, SAA2, MFSD2A, MASP1, BDKRB2, PDK4, TNFAIP6, FGB, IL1R1, APBA1, PIGR, SOD2, EHF, PTGES, CLEC4E, SIPA1L2, ARL14, PDE10A, IGFBP3, CIMAP1B, CA12, SERPINB4, ACSL4, ACO1, CCDC71L, KYNU, GABARAPL1, VNN1, STK32B, IL6, GFPT2, NFKBIZ, FOSB, SAA1, CEBPD, HS3ST1, TFPI2, ATOH8, FOXO1, DEPTOR, TCN1, CXCL12, CSF3, GALNT15, SAA4, RBP4, EFEMP1, GPR15LG, RGS2, CCL20, SNAI1, GDA, PAPPA, THEMIS2, SLC38A3, GPR183, CXCL5, C11orf96, IL11, DIO2, ZC3H12A, DDIT4L, SMOC1
Column: 41467_2017_937_MOESM2_ESM.xls-Table_1-Unnamed_1
Caption: Differentially expressed gene (DEG) analysis showed that 4776, 504**1**  Supplementary Data 1

Genes (6): ANKRD1, ANGPTL4, SH2D5, CCND1, SIGLEC15, DKK1
Column: 41467_2017_937_MOESM3_ESM.xls-Table_2-Unnamed_1
Caption: UC-MSCs vs Cispl, Cispl vs Control, and Cispl + UC-MSCs vs Control, respectively (Fig. **2**)  Supplementary Data 2

Paper: PMC5754365
